Paper: PMC12712269
Source: Rummagene, which extracts columns of genes from supplementary tables. Genes are given as human symbols even where the study used another organism, and not in the table's order.

Column: 432_2025_6389_MOESM2_ESM.xlsx-Table_S1-D3CARP-Table_S1_Puerarin_target_candidates_identified_by_D3CARP
Genes (402): CDK6, MAPK9, CTRC, EPHX2, MMP9, IDO1, PRKCE, SAE1, TDP1, PRKCQ, GSTM2, P2RX1, CA12, DYRK2, BRAF, PPARA, TNF, ALOX15, GRM4, AKR1C1, CASP8, HSP90AB1, CSK, DHODH, TDP2, THRB, SRC, F2R, FBP1, PIN1, F2, CA5A, MAP2K1, ACLY, PRKCB, LIPG, ALOX12, PRKAB1, MOGS, BMPR1A, ADORA2A, CDK2, ALDH3A1, PGD, GAA, PRKCA, NR1H3, PNLIP, POLM, TAS2R31, CAMK2N2, LANCL2, CCR2, PTGS1, VKORC1, CDK7, NOD1, CYP19A1, SLCO1B3, MBD2, SIRT2, CASP4, FNTA, FOLH1, CELA1, ITGAL, ALB, MAOB, DCLRE1C, MSRA, HSD17B2, ABCB1, MAPK14, HTR2C, HPD, KLK5, B4GALT1, PTPN12, SMPD1, CA14, MAPT, EIF4E, SULT1E1, MPI, HSPD1, ACHE, DHFR, MAPK15, CPM, SERPINE1, CYP4B1, PCMT1, PPARG, ENPP3, PDPK1, DYRK3, CISD1, CDC25C, MARK4, ECE1, BAK1, SIRT6, CYP2C8, TH, ALPI, CSNK1A1, PYGM, AREG, GSK3A, CLK4, GRK2, SCN9A, RPS6KA6, CASP1, CTSB, MAPK8, ALPP, ABL1, GLO1, ELANE, MAP3K8, BBOX1, KDM1A, BCL2A1, ABCG2, CSNK2A1, CA2, ABCC1, PLAT, CTSL, GRK6, SLC37A4, JUN, PTPN22, MMP1, XBP1, AURKA, GNRHR, MDH2, LCK, RPS6KA3, AR, HSD17B1, AKR1B10, PGF, KCNA3, APOBEC3A, CDC25B, DMPK, TYMS, MAP3K7, MMP8, PTGER2, AURKB, GPR84, PSMB2, VCAM1, MMP2, GPR35, CYP3A4, DPP4, STK17A, TSC22D3, HDAC8, PRKCD, PPIA, AKR1C3, CA13, AKR1C2, ACVRL1, DUSP6, FDFT1, STK17B, HTR1A, SLC22A6, HTR1B, CDK4, PLAU, CTSV, PRKCZ, GSR, HEXB, MKNK2, MMP12, CASP9, FEN1, PKN2, DAPK3, HDAC1, PTPN9, ALDH2, NOX4, IGF1R, ZAP70, P2RY2, CLK3, CTDSP1, PRKCH, PSMB8, DRD5, RPS6KA1, PRKG1, EGLN1, PDE7A, CTSG, SLC22A12, CCL4, PLEC, FUCA1, ALPG, APEX1, PPARD, GBA1, FGFR1, SLC5A2, GRM2, DYRK1A, MAPK1, MAPK10, CASP3, LDHA, FLT3, EGFR, PRKCG, DPP8, DBF4, MCL1, FGF2, MGAM2, CLK1, ASAH2, NOD2, DUSP3, SLC5A4, RGS4, CBX3, CDK9, FDPS, RELA, MKNK1, MYOC, SENP6, TTR, PSMB5, ALOX5, PTPN2, MET, SLCO1B1, NR5A1, PTPN7, ADRA2A, SYK, AKR1B1, CASP5, GUSB, SLC22A8, VEGFA, IPMK, CPB2, SENP1, RPS6KA2, CA5B, ERN1, POLB, CBR1, DRD1, PTK2, TTPA, FABP5, BMP2, CA6, CA7, DAPK2, MAPKAPK2, POLA1, SLC6A3, GRM8, RAF1, SELP, IMPDH2, CA3, PDE3A, MYLK4, MIF, CA9, P2RY14, SIRT1, CDC42, JAK2, XDH, ERBB2, SENP8, P2RX3, PLK1, CCNH, CDK5R1, THRA, NCK1, EPAS1, ADAMTS5, CA4, PTGDR2, KAT2A, CDK1, UBE2I, ADORA2B, ACP1, PKN1, CPA1, SLCO2B1, RGS16, AMY1B, ADRA1A, CXCR2, TAS2R41, MMP3, CYP3A5, PTGES, HSD17B3, PTPN6, PTK6, CMA1, KIT, STAT3, PLIN5, NR4A1, NQO1, ADORA3, AHR, SELL, HSP90AA1, GRK5, DDAH1, MMP13, PYGL, HPRT1, GLUL, PSIP1, TERT, CDC25A, STK33, ANTXR2, F3, HSPA1A, PTPN1, HCAR2, TBXA2R, TIMM23, PIM1, HTT, PDGFRB, RGS8, PLA2G1B, PTGS2, KMO, FYN, GSTM1, MOK, PLK4, BCL2, AMY2A, CA1, BCL2L2, APP, GRM6, KDR, PRNP, ATG4B, PROC, STS, DAPK1, ACE, GRIN1, IL2, CYP1B1, CRHBP, TYR, BCHE, ESR2, TAAR1, SLC6A4, NR2E3, FLT1, BACE1, CTBP1, TIMM10, NR5A2, HTR2B, DYRK1B, NQO2, GSK3B, ALPL, PRKACA, F10, PRSS1, AURKC, KDM2B, SLC5A1, TK1, ALK, AKR1A1, AKT1

Column: 432_2025_6389_MOESM2_ESM.xlsx-Table_S3-PharmMapper-Table_S3_Puerarin_target_candidates_identified_by_PharmMapper
Genes (68): MECR, ZEB2, SULT1C4, HMGB2, EPB41L3, PRKCQ, PAX6, RNF8, NADK, NUP93, PMP2, SUPT16H, RAB31, DSP, LYZ, CIRBP, MAN1B1, SATB2, UBB, SMAD1, PDK2, TRIP4, BMPR2, EIF2S1, IGF2BP3, ANXA1, CELF4, ARSB, UBA52, FBP1, NSMCE2, FES, CLIC4, GRB14, TTR, VEGFB, TOP2A, GAN, ALB, UAP1, RPS27A, MAP2K6, PRKD2, CLC, UBC, LIMK2, CSDE1, LTF, ACR, GDPGP1, PPY, DPYS, INS, KPNB1, CUL5, MKI67, VRK2, GOT1, CLIC2, MAGI1, CDK5R1, TRIO, ITPK1, TRIM21, CHAT, DDX50, MEF2A, NFAT5

Column: 432_2025_6389_MOESM2_ESM.xlsx-Table_S4-SEA-Table_S4_Puerarin_target_candidates_identified_by_SEA
Genes (25): LGALS9, SLC28A3, IL2, TYR, SLC5A1, ALOX12, ALOX15, CDA, SLC5A4, CA4, HRAS, SLC5A11, UMPS, CA12, SLC5A2, TOP1, P4HB, ALDH1A2, YARS1, CBR1, IL6, ALDH1B1, ACP1, CA7, ALDH2

Column: 432_2025_6389_MOESM2_ESM.xlsx-Table_S5-STITCH-Table_S5_Puerarin_target_candidates_identified_by_STITCH
Genes (10): TIMP2, NOS3, BCL2, PPARG, HMOX1, TH, TLR4, ABCB1, CYP19A1, CASP3

Column: 432_2025_6389_MOESM2_ESM.xlsx-Table_S6-SuperPred-Table_S6_Puerarin_target_candidates_identified_by_SuperPred
Genes (99): ESR2, CSNK2B, GRIN1, GRIA2, AXL, NTSR2, MAPK1, HSD17B10, PSMB1, CA7, NTRK3, ABCC1, MME, TLR4, PIN1, SAE1, SLC1A2, GPR17, NFE2L2, CDK5, ITK, DUSP3, ANPEP, FFAR4, CAMKK2, CHRM1, QRFPR, AAK1, ERAP1, HDAC2, AVPR1B, GPBAR1, KDM1A, CDK1, F13A1, METAP2, PSMB9, GABRA1, SLC6A5, RORB, GLRA1, HDAC10, CDC25C, TYRO3, KLF5, STING1, HSP90AA1, MERTK, CACNA1B, PIK3R1, SERPINE1, CTSS, FPR1, CTSD, LDHB, CLK4, SCD, NR3C2, MINK1, TRIM24, BMP2K, CHUK, S1PR5, PDE11A, TTR, CDC25B, TDO2, BLM, APEX1, FCGRT, THRA, CDK2, MIF, GRK5, TDP1, RPS6KA3, C5AR1, PTGER1, ESR1, ADORA1, GPR55, CXCR4, PRKCD, TFPI, CA12, CBX4, CAPN1, TOP2A, NR1I2, ADRB1, PRCP, NFKB1, ADRB2, GPR6, FPR2, TOP1, RPS6KA1, MTOR, HTR2C

Column: 432_2025_6389_MOESM2_ESM.xlsx-Table_S7-SwissTargetPrediction-Table_S7_Puerarin_target_candidates_identified_by_SwissTargetPrediction
Genes (103): MCL1, ITGB1, ESRRB, SELP, IKBKB, ESR1, ADRA2C, ACHE, NQO2, RPS6KA3, TOP1, F10, ITGB3, ALOX12, ABCG2, F7, CDK9, PRKCG, NOX4, ALOX5, SLC29A1, ITGB6, AKR1B1, TNF, TP53, ESRRA, AKT1, PTGS2, LTB4R, PTPRS, HSD17B2, PFKFB3, PRKCZ, SLC5A2, TBXAS1, HSD17B1, SLC6A2, PDE4D, ITGA2B, TYR, ITGA5, CCNT1, BAD, CA12, PTGS1, OPRK1, PON1, XDH, ALOX15, PRKCE, OPRM1, DUSP3, HTR2C, CA4, MAOA, ADORA2A, MIF, PRKACA, ALDH2, CA2, PTGES, TNNT2, CBR1, PRKCH, ESR2, PPARG, IL2, MAOB, PRKCA, ITGAV, MMP9, PRKCD, VCP, ADORA1, F9, CDK5, SELL, CDK2, TNNC1, F2, HTR2A, HIF1A, CA7, NQO1, BCL2, CYP19A1, CCNA2, PTPN1, KISS1R, SQLE, CDK5R1, EGFR, CALM1, PLAU, EGLN1, MGAM, ABCB1, TNNI3, BACE1, MMP2, CA6, PRKCB, PIK3CA

Column: 432_2025_6389_MOESM2_ESM.xlsx-Table_S8-Union-Table_S8_Master_merged_list_of_puerarin_targets_UniProt-normalized_non-redundant_n_700
Genes (587): CAMKK2, F13A1, CIRBP, STK17B, PSIP1, BLM, SCD, VEGFA, TOP1, DRD1, MAPK10, BMPR1A, SIRT2, S1PR5, MAOA, F10, XDH, CCR2, POLB, DHFR, AKR1C3, ABCB1, DDAH1, P2RY2, ESRRA, PLIN5, F7, CLIC4, NOD1, CDC42, ADAMTS5, LTB4R, ADRA2C, GOT1, SELL, BACE1, SLC5A4, NR1H3, CLC, GLO1, RPS6KA2, STS, PDE4D, VRK2, PRKCH, NADK, PKN1, SERPINE1, HTT, ESR1, UBE2I, PROC, ALPL, AURKC, MINK1, PRKG1, SIRT6, CCNA2, ITK, SELP, IPMK, OPRK1, FES, PTGS2, CYP19A1, TBXA2R, RGS16, KIT, EGFR, TBXAS1, TP53, VCP, TK1, P2RX3, GRM6, ITGB6, SLC22A12, FYN, CASP5, GPR55, SCN9A, ITGAV, GPR17, QRFPR, PPARD, NQO1, PRKCB, MAPK15, VEGFB, HEXB, MET, ABCG2, FLT1, SAE1, SENP8, UAP1, FPR1, GRIN1, PTGER2, HRAS, ESRRB, ACLY, DAPK1, MMP12, PSMB2, DPP8, AHR, ABCC1, CALM1, PIM1, RAB31, MAPK9, ATG4B, GAA, GDPGP1, GRK6, F2R, NTRK3, HSD17B1, LIMK2, PRKACA, HSPA1A, TAS2R41, THRA, PDPK1, LGALS9, HTR2C, MAPT, CDK6, PLAT, SLCO1B1, SMAD1, CTSG, KAT2A, MAP2K6, KLF5, HIF1A, ADRA1A, PIK3CA, MYOC, MOK, GRM2, CASP3, AURKB, MAP3K7, NR5A1, TYRO3, CDC25C, CASP9, ADRB1, PRKD2, RPS6KA3, GSTM2, AVPR1B, ERBB2, MIF, PGD, BCL2A1, CSK, AREG, IMPDH2, PTGES, CSNK2B, CBX4, PTGS1, CRHBP, GRIA2, PKN2, BAK1, STING1, CSNK1A1, CTSB, ITPK1, CPA1, SLC22A8, PTPN2, NR5A2, CASP4, GLUL, EIF2S1, PLAU, FGF2, PRKCE, CISD1, XBP1, CLK4, PLA2G1B, CA3, CACNA1B, GSK3A, MMP3, DYRK2, PTPRS, GUSB, SLC28A3, MMP1, SLC6A2, ALDH1A2, GSR, LYZ, EPAS1, PAX6, TGFB1, THRB, PRNP, NFAT5, NFE2L2, MBD2, CHUK, ALDH3A1, TTPA, GAN, MOGS, BCHE, HMGB2, CA5A, BMPR2, MAP2K1, UBC, HPD, BMP2, SLCO2B1, NQO2, HCAR2, KLK5, AKR1B10, PPARG, ALOX12, HTR1A, HPRT1, CTSS, PLEC, PLK4, CDK1, ALB, FGFR1, ALDH1B1, MDH2, CASP1, PON1, FUCA1, TDP1, AAK1, AKR1B1, BMP2K, ERAP1, SQLE, PSMB8, DBF4, ITGAL, ADORA2B, SRC, MEF2A, MKNK2, TTR, ADORA3, P4HB, RGS8, CTSD, FFAR4, CHRM1, GSK3B, GLRA1, TIMP2, ZEB2, MMP9, MAN1B1, PLK1, KDM2B, SLC5A11, CA1, MAGI1, RELA, IGF2BP3, APOBEC3A, SULT1E1, PIN1, CASP8, HSD17B3, DRD5, RNF8, JUN, C5AR1, CCNH, P2RY14, AR, DPP4, ITGA2B, ACVRL1, HSD17B10, CA2, ACP1, MMP13, ADORA1, PPARA, ESR2, UBA52, HSD17B2, PRKCD, NR2E3, ITGA5, CA14, ERN1, PTPN7, MCL1, VCAM1, KCNA3, CYP4B1, SLC29A1, PYGL, PPY, TSC22D3, MPI, CUL5, ANTXR2, NLRP3, RPS6KA1, ASAH2, KPNB1, HMOX1, TNF, NOS2, TNNT2, CAMK2N2, CA13, LIPG, BBOX1, ALK, MAPK1, PPIA, SLC37A4, FOLH1, OPRM1, FLT3, ITGB3, MAP3K8, CAPN1, MME, UBB, F9, CDA, F3, CHAT, YARS1, IGF1R, CA12, SENP1, BCL2, JAK2, CDK4, ACE, DDX50, CPM, SUPT16H, CA5B, SULT1C4, CTSL, BRAF, FBP1, MMP8, ENPP3, KISS1R, FPR2, TRIO, IL6, NUP93, CELA1, PIK3R1, HDAC1, HDAC8, F2, PDE3A, GABRA1, NSMCE2, TFPI, TNNC1, PRKCZ, ACHE, UMPS, HSPD1, PRKCQ, DHODH, NR3C2, CPB2, CTDSP1, CA7, MTOR, DYRK1A, PDK2, ACE2, SLC5A2, ALPI, PRKCA, AKR1C2, IL1B, CSNK2A1, GRK2, MYLK4, SIRT1, CELF4, CYP2C8, TDP2, NR4A1, ALOX15, DSP, CA6, PSMB9, NTSR2, PTPN12, ANPEP, HTR2B, PCMT1, MERTK, INS, IDO1, GPR6, BCL2L2, RAF1, NFKB1, LDHA, CBR1, SATB2, RPS27A, APP, TNNI3, PRSS1, POLA1, HDAC2, STK33, IL18, TYMS, PFKFB3, GSTM1, ANXA1, DCLRE1C, ACR, APEX1, TAS2R31, AMY2A, CXCR2, PMP2, CXCR4, TYR, MSRA, CCL4, PTPN9, PDGFRB, FDPS, ALOX5, PTPN6, SLC6A5, TOP2A, CYP1B1, BAD, AURKA, CDK9, CA9, TRIP4, TIMM10, GRM4, PTK2, ADORA2A, PTPN1, TRIM21, ELANE, CYP3A4, CDK2, GRK5, EPB41L3, SLCO1B3, DMPK, CLIC2, HSP90AA1, TERT, AXL, ARSB, GNRHR, PNLIP, RORB, B4GALT1, ITGB1, CDK5, GBA1, TRIM24, HSP90AB1, CSDE1, SYK, ALPG, HTR2A, ECE1, PTPN22, PTGDR2, P2RX1, MGAM2, ALPP, HDAC10, TIMM23, EGLN1, ALDH2, PRCP, NOS3, GPX4, CA4, ADRB2, ABL1, IL2, DYRK1B, MGAM, ZAP70, HTR1B, MMP2, NCOA4, EIF4E, DPYS, GPR35, MARK4, RGS4, MAPK14, DAPK2, METAP2, LANCL2, GPR84, SLC1A2, CYP3A5, STAT3, AKT1, PYGM, DUSP3, CDC25B, AKR1C1, FEN1, CTBP1, DYRK3, CLK1, PGF, CTSV, MECR, VKORC1, FABP5, PDE11A, KDR, MKI67, LTF, MAPK8, CDK7, MKNK1, CCNT1, KDM1A, CDC25A, POLM, CTRC, GRB14, TDO2, MAOB, FCGRT, PTK6, GPBAR1, NOX4, RPS6KA6, LCK, NCK1, SENP6, CMA1, CDK5R1, DAPK3, MYD88, PSMB1, TLR4, NOD2, TAAR1, SLC6A3, MAPKAPK2, PTGER1, FDFT1, IKBKB, PRKCG, EPHX2, SLC5A1, AMY1B, PDE7A, CBX3, TH, STK17A, DUSP6, SMPD1, PRKAB1, GRM8
